Paper: PMC2668173
Gene lists read by software from the paper's tables and supplementary files (Rummagene). Names were converted to human gene symbols, whatever the organism studied; row order is not kept.

Column: pone.0005197.s004.xls-Sheet1-Gene_Symbol
Caption: suggest a reciprocal relationship between gap junction formation and cholesterol homeostasis (see discussion and **Table S3**)  Genes that affect the formation and function of Gap Junctions also modulate SREBP activity: Several branches of the KEGG Gap Junction (HSA04540) pathway were notable for their coordinate regulation of the SREBP assay. Notably, positive regulators of gap junctions tended to inhibit SREBP activity (Casein Kinases, Microtubules), whereas negative regulators tended to activate SREBP (Growth Factors, Protein Kinase C, Protein Kinase G). The most potent inhibitor and activator among these were validated in secondary assays (PLCB1, CSNK1E). Some genes showed isoform selectivity for SREBP activity, e.g. the epsilon isoform of casein kinase 1 was a more potent activator than the delta and gamma isoforms. Nevertheless, the consistency of results across several independent branches of gap junction formation signaling pathways suggests an inverse causal relationship between the function of gap junctions and cholesterol homeostasis.(0.03 MB XLS)  Click here for additional data file
Genes (20): TUBB1, CSNK1G1, GUCY1A2, GNAQ, PDGFB, TUBA1C, CSNK1E, PLCB4, PDGFD, PRKG1, GUCY1A1, TUBA1B, TUBA4A, GRM5, PRKCA, TUBB, PRKG2, EGF, CSNK1D, PLCB1
